Paper: PMC12487290
Source: Rummagene, which extracts columns of genes from supplementary tables. Genes are given as human symbols even where the study used another organism, and not in the table's order.

Column: 12978_2025_2009_MOESM1_ESM.docx-3-Database_CINAHL_Plus_with_Full_Text_via_EBSCOhost_1936_-_Present
Genes (14): RPS21, RPS17, RPS18, RPS15, RPS25, RPS23, RPS5, RPS13, RPS16, RPS26, PSMD1, RPS19, RPS20, RPS24
